Gene lists read by software from the paper's tables and supplementary files (Rummagene). Names were converted to human gene symbols, whatever the organism studied; row order is not kept.

Genes (715): NRP2 NEDD8 MPI PAG1 KEAP1 MBOAT1 M6PR LPAR2 PI4K2B MRPS14 IKZF3 IPCEF1 MND1 IRF9 IFI44L PSMA3 LARP4 GUCD1 RASGEF1A LMNB1 KIF2A ISG15 PER2 KIF20B EXOC2 NDUFS3 HECA LIME1 LIMK1 LPP KCNAB2 KIAA1671 NANP MAK16 PALLD LY9 MPHOSPH10 NAMPT MAIP1 LMO2 NSUN5 MAP4K5 MFHAS1 NDUFS6 KIAA0040 ITM2B HMMR TCEAL3 LTA4H MRPL21 RASGRP1 MAMLD1 NCOA3 LYN NPC2 KLF16 INPP5F LIMD1 ITGA4 LPGAT1 TMEM126A MT2A IPO11 IRF1 LBR MAN1A1 MMACHC P4HA1 ZBED6 NCOA7 MRPL17 SLC16A13 MIF4GD MNT PI4K2A JAGN1 PDE6B ITPR1 MCU PDE4A PLXND1 NF1 SORL1 NMB STAT5A PTBP1 RAB27B MB21D2 HHEX NECAP1 LYAR HNRNPC LUC7L TNFSF13B MTERF2 MDFIC LACTB MGAT4A NFRKB TMEM254 MKLN1 MVD MLLT11 PGM2 LSP1 MCOLN3 IFITM2 VPS11 LEKR1 RWDD2A NUP107 MED9 MTHFR KDM5B KLRK1 TPMT IQSEC1 MAN1B1 NCBP1 LGALS3 ZHX2 MKKS SAYSD1 IFNAR2 NOD2 NCOA6 KLRB1 SNAPC2 KNTC1 PHPT1 MAPK8IP3 KIAA2013 LEF1 FUT8 MARCKSL1 MINDY2 MTCH2 PLEKHO2 N4BP1 MAPRE2 JAZF1 TRIM45 PPP1R3F MRPL32 SARS2 LY6E LRRC8C LCORL NABP1 NAV1 NUP50 PRAF2 IPPK LRRC8D KLHL6 PEMT KIF1C IL15RA PDE1B PPIH JPT2 MCAT NCAPH2 PGLS IPO13 MAPKAPK3 MED16 MAP3K8 PPARGC1B LRRC37A2 YIPF2 GLRX LIMS1 GPD1L IDH3B MRM3 IKZF5 FBXO34 KLHDC4 ORC2 UBE2D1 LRBA PAXX SAP18 MED7 NAP1L3 MRE11 SLC75A1 PSEN1 KIF3A UROS LYRM2 LIPT1 MED25 MRPL15 MKNK2 MAP6D1 IL10RA LTBR HMGCL MYO9B MAP4K3 GNPDA1 OAZ2 HTR2B MSL2 MELK KLRG1 IFT80 LAP3 IL11RA LEPROT IFRD1 SMTN LTK METTL25 HNRNPLL LEAP2 MRPS10 LFNG PPP1R14B KDM3A HSPE1 PRKCE IFI30 ITSN1 PUDP DNAJB14 LAMP3 HSD17B4 OXT MLYCD LCMT2 LPIN1 SLC47A1 MAN2A1 RPE MRPS24 MRPL2 MCM6 ZNF510 MATN2 PDE4D MTIF3 MOB3C METRN KIF18A SLC26A11 MRPL20 TARBP1 MAN2C1 NFKB2 DUOX1 HRAS MCM3AP IFI27 MADD NOL6 HOPX MANSC1 MFF MTHFSD PHC3 LRRC20 LLGL1 NAB2 MFSD1 LYRM7 HPS5 IPO4 NAAA INPPL1 PIK3CB MRGBP MAT2A MED8 VIPR1 MSMO1 INTS13 PPP4R3B NXT1 MARF1 HMGB3 LCP2 PKNOX1 OCEL1 KLC4 LACC1 MOB3A NEK6 LAMP1 IL1B LMCD1 KPNA6 MXD1 NOSIP MCTP2 MIS12 MAP1LC3B NOG IMPDH2 JAK1 RFX2 SLC25A51 MACF1 KLHL23 NDUFS4 KLF13 FBXL16 KCNK5 MED31 KLRD1 MIB1 NCOA2 RAB6B NHLRC2 LCK IDH2 NFAM1 EME1 MYH11 MUTYH MAU2 HEMK2 OLR1 MSANTD3 MALT1 KLF7 MED13 LNX2 LRCH1 METTL15 MLF2 LIG4 KIF21B NR3C1 OGN GATC PAXIP1 LYSMD2 MRPL3 NT5C3B OPN1SW LAG3 KMT2A MBP OSBPL9 LTA MOSMO LPAR6 MMP9 NNT METTL8 NIFK MKRN3 KRABD3 PARP3 KLF4 KPTN KCTD2 MARK2 MPLKIP LILRA2 LRWD1 KIF3B KCTD9 POLA1 HNRNPA2B1 MTX1 IP6K1 MCCC1 PPM1F MAN1A2 NQO1 NDUFAB1 LRIG1 NDUFAF4 LONRF1 NEK8 MANF LITAF IL22 IL2 MLX NBEAL2 LYRM4 KCNN4 MBTD1 ITGAX MMAA MTMR10 NMT2 IST1 KBTBD2 HNRNPAB IRF4 KIF23 ING2 MAP3K5 RABGAP1 PRKD2 LAMP2 NEFL NAGA OCIAD1 KCNA3 KDM6A MON2 KCNK6 SLC27A1 MAFK PPCDC RNF168 SS18L1 NIN LYST LTB4R MCOLN2 PBDC1 LRP6 LDLR LILRB2 GTF3C6 LMNA LUC7L3 LYL1 LPXN DDAH2 MBTPS1 MAPK3 IL16 NMT1 OAS2 PEPD MYO7A LSM7 NOTCH4 KCTD21 MAP4K2 MAF KIF16B P2RY13 KLF6 IGBP1 GPD2 KCTD11 SPCS2 TMBIM1 SLFNL1 LIX1L NUP93 KBTBD11 MESD LMTK2 KHDRBS1 MAGED1 HSD17B7 NEDD4L KPNA3 P2RX4 PMFBP1 KHNYN MRPS35 MBD1 ITPR3 PCSK7 LONP1 JPT1 LOXL1 OXNAD1 LRRC59 SND1 SLC25A23 MAN2A2 IMP4 MTPAP MATK QTMAN MLC1 MRPL47 SLC71A1 LGMN NDRG3 PFKL OPA3 NDUFB5 RPL17 LMO7 MAF1 NFYB NAA38 IGF2R LIAS RGS10 MGST3 NUP210 ORC1 LIPE MFSD12 LSS KNOP1 NFATC2 DBR1 TNKS2 KCTD6 IQGAP1 PHF7 MAP2K2 MTHFD1 MPZL2 LSM2 ITPRIP MCUB PBXIP1 NFKBIZ SMARCC1 PHGDH JAK3 KANSL2 NPRL2 NUCKS1 RABIF MFGE8 MMADHC PACS2 PPP1R15B LEO1 RNF14 PDCD6IP TOR3A ITM2A USP34 GSE1 MDH2 ING5 MGLL MTA3 MROH1 NR3C2 MARCKS LDHA NCK2 MAP3K7 KIF15 ITGAL PANK3 IL6R NEMP1 LUZP1 LMAN1 RAD52 SERPINH1 MFNG ITGA5 RYR1 ME3 MRPL34 LIMK2 MED10 MT1E LANCL2 ITGA7 IL12RB2 MYB KIAA1191 MCTP1 MIGA1 IFT172 MAP3K1 LZTFL1 HIGD1A MRPS25 INPP5B LY75 TMEM79 KDM6B OAS1 SYNE1 PDE9A SLC39A10 MED21 JMJD1C MAGOH NFIL3 LRPPRC NARS2 MAFF LTV1 KLF2 OTUB2 PAK3 KCTD12 MAPK11 PRR5L HNRNPA3 MAP3K9 MEF2D DNAJC28 TLCD1 LSM6 LCOR OSBPL1A PRDX1 MMD KMT2D KIFAP3 IL10RB SLC71A2 JUNB MYOM2 KHDC4 NDOR1 MDN1 MAD2L2 SLC60A2 NPL USP53 MTFMT N4BP3 LAPTM4A NACC2 MCMBP POR ORAI3 KIF5C PAN3 TRIM69 NHP2 IQGAP2 MR1 KIF5B INPP5D NLRP1 NR2C2 MEPCE MAML2 PKMYT1 RAB11FIP1 MOSPD3 LRP10 STK16 KLHL27 ITFG1 HPRT1 LY86 HS1BP3 TENM1 INTS2 MOCS3 LAMTOR3 KLHL9 LGALS9 MTBP KCNC4 HMGB2 SAXO6 LILRB1 INIP OXR1 NINJ1 IFITM3 PIM3 LAMA2 OSER1 KLF3 MICU3 ITM2C KDM5A PIK3R3 MCM5 IRF7 IFNG MED18 MOB1B MRPL38 RAPGEF2 MPDU1 NBEAL1 MPP1 MCCC2 MIF WRAP73 NAXE MAN2B2 ERP29 LTBP3 PECAM1 NCF1 MFSD2A KIZ PLCXD2 METAP2 MAN1C1 NPAS2 IRF8 MYO1E LAPTM5 MCL1 NBL1 NUDT16 KIF11 NDRG1 MEFV NDE1 IER2 PAK2 IP6K2 MAGIX MIB2 IKZF2 GZMB MFAP1 TIA1 NUDT1 LGALS3BP
Column: BLOODA_ADV-2025-015894-mmc3.xlsx-Gene_Sets-Unnamed_81

Genes (711): MPP1 ITK MAST4 MYLIP MMP9 MANBAL PPP5C NSMF PSMG4 LANCL2 PARP11 DCAF10 VPS13B PAWR HLA-DRB1 IL1RAP MAP1LC3B MEGF9 NOTCH1 SMS SLC71A1 LRPPRC MED7 TSSK4 SLC61A1 RAD23A IRF4 HMGN3 WDR86 NBAS LIMK2 OGDH MT2A PECAM1 NUF2 KANSL3 MRPL40 MED8 MED6 IRS2 PAFAH2 LRRC34 MICALL1 LRRC40 IFITM2 MLYCD HSD11B1 PSMB8 KIF3A NOL10 IFIT3 NDUFAF5 E2F8 MED11 INVS LRR1 IL12RB1 MAN2B1 NDUFA2 IL3RA NINJ1 MAPK9 KIF9 NDUFV1 LGALS3BP LMNTD2 MCF2L NAA50 KCTD6 MMEL1 LPXN INTS13 LRRC25 PPP1R3B MRS2 ISCU LDAH MAEA MTRR LLGL1 NECAP1 LPIN2 MLXIP PDCD1 PPP1CB MYCBPAP PRMT7 IMMT LIPA MEGF8 TEX9 MCM6 MIGA1 PPP2R2A MCCC2 MAP3K5 SLC4A4 MAGED1 LRRC8D MCFD2 IL15RA NUDT22 TTC5 NCEH1 PRH1 MATK IFNG ITGA4 NDUFC2 POGK MAPKAPK3 IPCEF1 HS2ST1 MLLT6 MTIF3 LPAR3 KIF5C NABP2 GEMIN4 SLC71A2 PDE7A LDHB MGAT4A MOV10 MLST8 STK25 KDM1A KSR1 LRRC59 PHF10 METTL5 MAP7D3 ORMDL3 FHL1 MED31 OAS3 PPP1R16B MAP6D1 MCOLN2 ETS1 KIT MICU2 MRPS28 MAP2K6 LPCAT1 GSN LMO4 ICMT LPIN1 MORN1 HPS6 KRT2 MTG1 PAAF1 NPTX1 LTA IL18RAP LIN54 POLR2I GZMK MAPK14 IL2RG PRDX4 NUTF2 MAN1A1 MAP1LC3A IKBKG LETM2 MSRA NUMA1 LARP1 MXD3 FBXW9 ME1 MED28 PKIA JAKMIP2 PLS1 MRPL1 LARS2 TMEM208 NCF4 NLRC5 NDUFAF4 OVGP1 PMVK MOB3C MRPL18 LRRC23 MDP1 METRN KLF4 ISG15 ITGAE OCEL1 LIMD1 NRIP1 OXT PEX2 KIF15 KHK MNT LANCL1 KPNA4 ORC5 ZNF331 IRF8 METTL1 LAMTOR1 ITGB7 NEK4 LYPLAL1 LGMN OPA1 PEX5L PARVB PFKL IP6K1 LSM4 NCOA5 NID2 LSM14A LAMP1 MRPL22 NDUFA9 ID2 NCLN SALL2 MAGOH JARID2 KCNA3 KLHL2 MRI1 IGF2BP3 NMT2 KIDINS220 ITGB1 MT1E DNAJC28 LGALS8 LINS1 JADE1 HSPA9 LIPE IRF2 LNPK LUC7L2 MCM7 LEAP2 LRPAP1 KNTC1 MMRN1 MBNL3 ISCA2 GUK1 IL10RB MAN2B2 OSGIN2 RPL26 ITGAM NUCB2 MRNIP LBR MTMR14 PGF MTPN IFI16 PDK1 TOB2 SMAD1 INTS1 PAXBP1 INPP5K MAPK11 PARD6G MMACHC GAREM1 NRBP1 KRTCAP3 MST1 MAP4K1 METTL13 KANSL1L LDB1 MX1 MLF2 GPR34 MLH3 NFKBIB IVD MECR NPIPB15 MAFK PCCA JAGN1 LXN LAIR2 LRRC42 NR4A2 JAK2 ZNF354B NEU3 SLC37A4 LRP10 TTC21B KIF2C HERPUD1 MPC2 JAK1 MRPS7 MRPL34 SLC44A1 PARP14 MED13 MAL LPP SORD MED20 HNRNPC MTERF4 MYO1E NUP133 POLR3K MARS2 RUNX1 NFKB1 ID3 PHF1 KLHL20 LMO7 IFT27 MAT2A KAT2B SCML4 SF3A1 PKN2 MEGF6 MAP3K3 ISG20 NFYA NPL NDUFAF3 NR1D2 LMBRD1 NCKAP1 NFATC3 KDM2A TMEM9 LACTB KLF6 NAA38 ST6GALNAC1 NVL MARCKS LBHD1 KDM5B NCOA3 JMJD4 NKG7 KLHL24 PER2 LTA4H LRRC32 MRPL27 LAPTM4A LAMTOR3 MAN2A1 LAG3 LYL1 PBX2 MAFF PFDN5 TRAFD1 LMTK2 RFLNB MAN1B1 JOSD2 PRR4 PIK3CD KIFC1 LDLRAD4 MOSMO HNRNPLL PTPN1 IMPDH2 LSP1 NPC1 MAX KRABD4 MYO7A METTL3 MED14 MAP2K1 NT5C3B HSD17B4 MGAT1 OXA1L LSM2 TLN2 NAMPT IFI35 LEO1 MBOAT7 ODR4 MPHOSPH10 KRT73 NEDD1 MCTP2 KCNQ1 NUDT5 ITFG1 NECTIN3 MRM2 PLCB1 KLRG1 GTPBP4 KMT2C MFHAS1 PCIF1 KALRN IFITM3 MACO1 MTCP1 METRNL MOAP1 LAX1 PRAM1 KIAA0513 MTO1 MTMR2 MAPKAPK5 MORF4L1 MED25 RASL11B MAD1L1 LRBA KLHL23 MPPE1 MRPL28 PGAM1 SDCCAG8 SLC7A7 KLF11 MAP3K1 PHYHD1 NEK6 SSH2 LYAR MCEE IL1RN KRIT1 MRPL42 SUN3 SKIL SLC16A7 MAD2L1 NDUFA13 LPAR6 MSH6 LGALS3 MOB4 MRPL10 LZIC LCK LRRC14 KLF13 PAN2 HMBS MAPK13 MFNG NAGLU INTS9 TIGD1 KLRF1 METTL6 MAGEE1 PATZ1 NXF1 MAU2 MAPK8IP3 PAFAH1B3 KLRD1 RAB37 NAGPA NDFIP2 PCMT1 KCTD2 LMNA NR4A1 PGP MKRN2 TLR4 LY75 TMEM87B NIPA1 EML3 PNPLA8 MSH3 PRIM2 NFYB KMT2A LRRC41 LYPLA1 ITGA6 LY86 KBTBD8 JMJD6 LRP8 LAT2 SH3TC1 MAPRE2 PDGFRB MECP2 LAPTM5 RGS2 PIM3 PCNP PDZK1 GNPDA1 SNX21 RAD51D NFIL3 KLF7 MELTF KDM2B ST3GAL1 MANF LETM1 MCMBP MYADM DDT MBP MDN1 VAPA MCUB PPP4C HPDL NDUFB4 ZACN KIF3B SCAI MIPEP NDFIP1 MFAP3 IL7R MRPS23 LARP4B NEK9 NECTIN2 MDC1 KLHL21 LDHA MFSD12 NFATC1 RBM15B LOXL2 NELFCD PACSIN1 PIK3R3 MFGE8 KYNU KIAA0040 IFITM1 SLC67A2 NT5C LCP2 NAT10 MRM3 METTL9 LDLR HIRA NKIRAS2 IL10RA TET3 TPRG1 IRAK1 MRPL32 SMARCD2 MPZL2 PHB2 N4BP1 LMF2 HPRT1 KCNH4 HOMER1 KLHL15 KCNAB1 LRCH3 DNAJC9 PAF1 IRF9 EXOC7 IGF2R MCU IFT140 UBE4B MSC IPO11 MACROD1 PARG NEFH KPNA2 NAA16 MSRB2 MAP3K8 MCEMP1 HAUS5 MAN1C1 RNF125 LIMA1 MXI1 WBP4 MT1X IL18R1 MSN SPIN1 MTSS1 RGS3 ORAI2 MRPL23 GZMA MEST NDUFA8 LRRC8B MN1 LITAF NECAP2 PRKCB KLHL18 SAMM50 MFSD11 TLR1 PTPRN2 KIF22 MSL1 LYSMD3 JPT2 LRWD1 MCUR1 PLB1 MAP3K14 MCRIP2 IGFBP6 TRAK1 PITPNA NEU1 LSM3 MEF2A KLF3 LTBP4 MRPS21 LSM7 HLA-DOA IRF7 RABGEF1 IFIH1 ITPR1 MINDY2 NDUFS5 KIZ NPC2 MVP MVK NIT2 ZFP2 PDE6A NDST1 PARP1 RASGEF1B NIPBL MED19 MCL1 IQCH PRKD2 KCNAB2 SART1 PRSS53 MINDY1 NR1I2 IPO7 MRE11 MBTD1 NXPE3 NPM3 JUND NFE2L2 KIF20A MKRN1 IQGAP1 LAPTM4B SLC8B1 HNRNPA2B1 NOSIP PUS7 RBMXL1 PABPC3 PCSK4 MAPK6 MICAL1 MBOAT1 MKNK2 ZNF763 MAP2K7 IREB2 LYST LEPROTL1 MRPL37 LARP4 NEMP1 IST1 LAGE3
Column: BLOODA_ADV-2025-015894-mmc3.xlsx-Gene_Sets-Unnamed_82

Genes (696): PAOX IDE NEDD1 SAYSD1 LIN37 MIOS MTSS1 KCMF1 KIF2C GZMA SMARCC2 PGK1 ME2 KLC2 PECAM1 MAPK11 PTPN13 MALSU1 NDUFB9 NFKBIL1 MAPK7 MAP4K2 ORAI1 KLF6 MYOF MESD NEFL KIAA2013 MPP1 IL32 MCOLN2 TWNK MOK METTL1 ZNF397 REEP5 LOX RAP1B OSBPL8 IL18R1 MBD2 LARP4 PCBP2 KLF13 LY86 ITPA NPDC1 ECH1 UGGT1 LRRC20 HEMK2 SLC51A MRPL19 MIB1 IL18RAP LSR LPGAT1 PARP16 MZB1 SEC24D RHEBL1 ZNF816 MYH10 MTUS1 INCENP LPIN1 MX2 MAP4K4 NOMO1 SLC71A2 LIN7C LSM10 METTL17 MTHFD2L MFHAS1 PABPC3 NFATC1 ISG20 KLHDC3 MAP2K6 KIF3A MATN2 LGALS1 LRBA LAMP3 OSM MORC2 NR1H3 LPP NCBP2 LGALSL LPAR6 MAF LRRC46 MTM1 TLR3 MAP3K20 MRPL36 MBNL3 HMMR IFT57 HMGCR NRCAM RNF167 PDCD1LG2 NAGA GSAP KLHL6 RPL27 MYH11 LAT2 DDX18 MTREX MAP7 MDM2 NID1 N4BP1 LYPLA2 PIK3IP1 IL2RA LYST NUAK2 OCEL1 JTB MBNL2 MINDY3 KPNB1 MAN1A2 ITGA5 MEF2A LMBR1L KIFC3 MKNK2 JAGN1 NECAP1 TMOD1 KDM1A NSMF KLF11 KTI12 MED8 MRPL45 PKD1 MCM3AP KALRN MBP PAK2 ITGA4 LAG3 MACF1 KIF23 MT1F NDOR1 PCNA PCGF6 MMP25 NELL2 KPNA3 HNRNPC HNRNPU ITM2A KPNA4 NUDT12 LAMTOR5 PINK1 MAFF MAPK14 JCHAIN LUZP1 SUSD3 PER3 MTERF3 MARCKS FLI1 MRPL44 MED20 MCM2 MYH9 IL3RA NMI NUP35 OARD1 PTPN22 STK16 RBBP7 HSD17B11 LBH LTK NDUFV1 MPC1 UBL3 PDE12 LANCL2 RBM8A OSTF1 ZHX3 MSL3 MAD2L1 PCMTD1 NCS1 NAP1L4 KLHL18 TMEM255A LIME1 MTPAP LRRC37A2 KCTD21 SCGB3A1 WDR44 NR3C1 PRDM5 LONP1 MINPP1 NEB INTS2 NME3 LSP1 PHKG1 LMNB1 LARS2 KMT2E LYN PIAS4 ZFP57 LRPAP1 MAP3K14 GIMAP8 TMBIM1 TRIM2 MRM3 PPP1R37 ILK IQGAP2 PLBD1 KIF11 LRRC59 MCRS1 NDUFS4 IDH3A LPCAT2 JAK1 NFE2L1 LY9 IKBKE LMAN1 MAP1LC3B MVB12A SYCP2 NPEPPS RFK ITGB2 IRF5 IFIT1 LSM14A HSD17B10 RDX LACTB2 ZC3H3 MAD2L2 METTL9 MIPEP MRFAP1L1 PCYT2 IL27RA RNF122 MADD SENP5 NOCT NLRC3 MIF MGAT5 MPHOSPH9 MUS81 TMEM168 N4BP3 POR MAN1B1 KPNA6 RAD9B HPRT1 INTS3 ITGAX MNT KATNAL1 MAPKBP1 MSI2 MAN2C1 P2RX1 SMC1A RASGRP1 MGLL MAP2K3 MAST3 KRT2 MOB1A KDM4C INTS6L NNT NKG7 NDUFA10 MROH1 KDM6A MACO1 MEAF6 IRF1 KDM1B MTHFD1L LRR1 MAPRE1 MIA3 KLHDC10 LSM3 KEAP1 TRIM36 MRPL34 GLG1 NCF1 NSG1 HK2 TTC3 GZMM IRF4 LTB PHLPP1 PAGR1 MYO1C NR2C1 NBEAL2 LMF2 LSM5 ICAM2 MSMO1 IMPDH2 INSIG1 PARD6B MIF4GD MRPS25 SPIN4 SEPHS1 LRRC42 LARP1 NBAS MSRA MCM5 SLC71A1 KIF20B NEDD4 ITGA6 SHMT2 MPC2 MGAT4B MLEC NFAT5 MGA NFIL3 TRIM21 LITAF MRPL23 COXFA4 MAP1S MPHOSPH6 LTV1 KRI1 PLAG1 MRRF LMAN2L PFKL PSMB9 KIAA1191 MVP MED28 MSL2 PPTC7 HTATIP2 LY96 MFAP1 MPLKIP PRR5 TMEM220 PTBP2 SEMA6C MISP3 SMARCA5 MXD3 TRAPPC3 POLE2 SNAI3 PARK7 MCTP1 MEF2C MAPKAP1 KIZ MED7 IL2 LIG1 LCMT1 PTGIR LFNG IFNG MRPL9 LDLRAP1 PTOV1 NARS2 OXA1L NOLC1 LEPROT PIK3R5 PCYOX1 MAPRE2 DOHH POLR1A LXN PPAN MPHOSPH8 PLEK2 NSMCE1 MCM8 LDAH LYL1 TMEM63B NDC80 LAIR1 MALT1 IDH1 NRM LPXN NFRKB LDLR KCNN4 ISG15 P2RY14 KIF13B MICALL1 MTFR1L ITGAE KCNQ5 MLLT1 IL1R1 PSAP IPO5 TMEM60 SUSD4 MST1 LRIG2 NAAA MRPL30 USP35 PSMD4 MAP3K8 PFDN5 NDUFA6 METTL22 ITCH PLEKHO1 MCL1 MCOLN1 MSL1 MAT2A HSD17B12 MBTPS1 OAT KNOP1 MIB2 MPND IGFBP6 IBTK NONO POM121 ISYNA1 PELI1 OSTC LSM7 PDCD4 NFKBIZ PAWR MYBBP1A IFI6 MID2 MRPL42 PAN3 LGALS3 MEMO1 MGST1 LSM4 LCOR IGFBP7 NECTIN3 ZNF143 PSMB8 MCF2L NCOR1 LCP2 MLYCD LEO1 MYBL1 INTS4 NR4A1 NPTN FHL1 LRCH1 NLGN2 LAPTM4B MMP9 MGAT4A MXD1 IPO4 MEST MYLK4 MEF2D LRRFIP2 LIMK2 KLHL17 KIF21B NFKB1 MRPS34 PRIM2 MT2A NAB2 MAP3K1 ILF3 LYAR RAD52 MEFV MKRN1 KRAS IRF2 JARID2 IRS2 OAS3 MELK SLC47A1 NECAP2 PPIH KIAA0513 LAMTOR4 LGALS3BP MED17 HSH2D DCAF15 MCU SLC68A1 KCNH3 KTN1 LYPD3 KCNH2 SLC6A16 MAP3K3 RNF138 SLC13A4 MBTD1 KANSL1 PXN MKNK1 INPP4A PPP2R3B MOAP1 LEMD2 NF1 MTURN MRPS22 NUP93 NECTIN2 MLLT10 KDM5D VPS11 NBEA MYO1E HIVEP2 MIEF2 ZBTB20 MIEN1 MTERF4 IL10RB IQSEC1 ENPP3 MRPS18A ITPR2 MRPL3 SOD1 SLC27A5 NIPAL2 MLH1 OSER1 ODC1 MRPL27 MED21 MX1 GZMB NPRL3 NUB1 NDRG4 PCBD1 NFKBIB LTA4H MDFIC PRDM15 MCEE MYB MDH1 JPT1 IRAK3 MINDY2 PLXDC1 NKIRAS2 SLC10A3 NUP62 SBNO2 LBHD1 MMGT1 NAA50 FAAP100 NDUFB4 NAA38 LZTR1 LYRM1 MAST4 KLHL24 LGALS8 MED22 MCUB LRP6 KCTD3 MICU2 MID1IP1 NFE2L2 ITSN1 PIK3AP1 PAFAH1B3 NPIPA1 HDGF MAPK8 PSAT1 L2HGDH PHIP KPNA2 MTMR14 NIP7 HOOK2 MDC1 OSBPL7 KIF22 NR1H2 NPC2 ETV6 HLA-DRB1 POLG NEXN MAPK1 MCCC1 HDAC6 PALLD IL4I1 KDM7A LZTFL1 PIPOX PHLDA3 IL5RA MS4A6A HPS1 MYC IQGAP1 MPPE1 LTA MAP2K2 NHP2 LPIN2 GTSE1 MCTS1 PSMB5 LUC7L DNTTIP1 NAA20 MTMR7 SPATA7 KLRC1 NCOA1 PRKAR1A MRPS24 MRPL40 KLRK1 MRPS18B NEFH NMUR1 RBM4B NRIP1 PIM2 PER1 SNX6 PELO KRT73 LRRC8D MRPL16 STX10 PHC1 KNL1 MARK3
Column: BLOODA_ADV-2025-015894-mmc3.xlsx-Gene_Sets-Unnamed_83

Genes (707): PLAC8 NDUFAF1 GNS TMEM39A MOB4 MCMBP IRF2BP2 HMOX1 NSUN4 IL6R LIMK2 PSMA5 MGAT1 PARP14 MICAL1 NUCB2 IL16 MTFR2 PLXND1 KYNU ISCA2 MS4A6A MIEF1 NBEA PATL2 KCTD12 MARCKSL1 MBD3 MFAP1 ITGB1 MRPS30 LSM2 TMEM126A MATK PDE4DIP MTCP1 TRIP11 MAP3K5 PATZ1 MVK SYCP2 MPLKIP MMP9 MRTO4 LDLR IGF2R KNSTRN LAG3 HPRT1 NHLRC2 MATN2 IKZF3 PDE7A HLA-A KIF4A LRRC28 MTMR1 MRPL1 MIGA2 OSBPL3 PDE9A MTG1 ZNF606 OASL MOAP1 LUC7L2 TMEM214 ILK UPRT VRK3 MNAT1 PAQR3 NF2 MAP7 METAP1D MYH11 LRRC42 IQSEC1 IFNAR1 MFNG MRPL9 KLRC2 MFSD8 MTMR7 NEK7 LYN NAA35 MED17 IL2RA RGS16 MPC1 LYAR TRIO FAIM LEPROTL1 PGAM1 PPP5C MFHAS1 MFSD6 PAPSS2 KLHDC1 P3H4 KIAA0930 PMPCA HOOK3 DDX24 MTMR3 PDE3B RFX5 MED8 KIT MAPK1IP1L MCTS1 NUP160 NOG MAFK DUSP14 MLF1 KIF15 MIF4GD MED9 OTUD7A MKRN1 NSD3 PPP2R3A NPC1 KIF11 LRFN4 MFN1 MCM9 MTFR1L STK25 MELK NABP2 HRAS LRRK1 MIEN1 R3HCC1L RPL30 MAFB MT1X MXD3 PTK2B LMNB1 TUBB1 LIPT1 RETREG1 MAML3 SLC11A2 MFGE8 NCAPD2 IQGAP2 MRPL41 PCMTD2 PHIP MED25 RAPSN IST1 NSD2 RBM5 KHDRBS1 PDGFD NCK2 NABP1 NKTR LMAN2 LPCAT3 IMPA1 PDRG1 OSGIN2 ITCH KPNB1 MAPK6 PTRH1 MALT1 HTATIP2 LENG8 HSP90AB1 PDE4B HEATR1 MSL2 LPIN2 MKRN3 LMBR1L LONRF1 LCP2 SORBS1 ME3 PHLPP1 RPL29 PITPNM1 MEGF8 KLHL24 ITM2C MAD1L1 INTS13 PACS1 RAI2 PATJ KIF2A KIF20B M6PR PDK4 LYPLAL1 PHYH LYSMD2 SLC7A3 MED12 ITGB7 RBFA METTL3 LMNB2 NFYC LEO1 KAT2B NME6 SLC27A2 MRPL48 MALSU1 ZRANB3 SLC7A6 MCUB HVCN1 PCNX4 STK24 LY86 MYO1E SMDT1 DOCK2 NOB1 IWS1 JMJD6 LY9 NOP16 MCU KRTCAP2 PPIP5K2 LTA MTA3 MCM5 ME1 NAP1L2 NDFIP2 MAP2K1 IRF8 NKG7 NFKB2 MAGOHB MROH1 MPHOSPH10 MYO1D ISOC1 MED18 MAN2B2 LDHB PLCB3 PUDP MBOAT1 MRPL24 NOC4L MRPS2 NR4A1 NEK3 LFNG NEK6 L2HGDH MYCBP2 MED7 NR1H2 MTDH RPL19 MBTPS1 UBL7 IPO7 MBIP NDUFC1 MTMR11 NFIL3 IL12RB1 IQCB1 LTA4H IRF9 PARS2 MAPRE3 NFKBIE ORC2 PCYT2 MICALL2 MAMLD1 LGALS3BP IL18RAP NEU1 TNFRSF10B STX16 PSMB6 LZTFL1 TNFRSF10A ITPA MTPN LSM7 SLFNL1 FUT7 LRCH4 LCP1 LARP4 MAP3K3 COXFA4 LCOR MTMR6 TNFAIP3 KCTD3 LRRC61 MIF NASP MPZL3 INVS KIF2C MED10 NIFK PITPNM2 MAP3K10 JAZF1 MAFF LAMTOR4 LGALS9 MCOLN3 LEMD2 LOXL1 TGIF2 VCAM1 NSMCE1 MCM4 HNRNPLL MKNK2 LIMA1 KLHDC8B JUNB MLLT3 PRMT5 SEPHS2 MBNL3 TMLHE MOB2 GZMA LGALS9B TCEAL1 METTL8 LPGAT1 MPP1 MAP4K3 MAGED1 P2RX1 PALLD FKRP IL17RA NMB PEX5L MRPL46 NANS MAP2K2 MRPL36 NIT2 NPM3 SLC11A1 KEAP1 NUMA1 MAGT1 MMS19 PTPN18 SEL1L3 POLB PXN MEN1 PRKAR1B NPR2 MAST3 MRPL30 MFSD1 MND1 RPS5 MTSS1 MRPL57 MGMT ISG20L2 MANF MRPL23 LAT2 PASK IDH3B SFT2D2 PLCG1 LBR KPNA2 MAML2 MTMR12 MYD88 NCOA3 MRPS31 MTAP MTHFR HOPX MAD2L1BP POLR1D PIBF1 LITAF MPHOSPH6 MCOLN2 ZNF419 PEX5 OAZ1 RPA4 KRR1 NF1 KRTCAP3 HACL2 RNF144A MMGT1 KIF22 EVL NANP LCK MRPL50 LGALS8 MLKL MAD2L1 PCBP3 MTERF2 LSM14B IMMT NFKBIZ PBDC1 NFKB1 PAFAH1B2 NXT2 RHOB LRP10 MAPK11 METTL21A MPHOSPH9 NSRP1 MBD4 MNT PLXNA1 PPIE MAIP1 OGN LAIR1 GTF3A LRRC20 MTX3 PSME2 MRPS14 MRPL34 IL3RA LRRC41 MRC1 TPRG1 NME4 SYK NFKBIA SRF MIS18A MAEA MCTP1 SF3A3 MEMO1 NOP14 KLRD1 NFATC1 LIMD1 PTGER2 MDC1 ISYNA1 MBLAC2 LEPROT MBTD1 NEO1 KCNAB2 NREP NFIA SNAI3 HCFC1R1 MARK3 NEFH NEDD4L PICK1 MICU3 KCMF1 GZMB PRR11 KYAT3 KLF7 LGMN MICAL2 PTPN14 NDUFC2 MRPS10 LPAR2 RASL11A MACO1 KBTBD2 KLF3 LXN NFS1 LAP3 PGF PRKCB NCKIPSD LYRM9 MAN2C1 XRN2 ST6GALNAC3 MED31 MXD1 GZMK LPAR6 PHPT1 KIF1B MTERF3 SELENOP ZFYVE28 IDS MEGF9 METTL1 MAL PECAM1 MYO6 PCSK6 METTL2B IQGAP1 KIF5C PIM3 SLC60A1 PARL NBL1 GOLT1B MYORG MRPS18B PIEZO1 MIEF2 ITK RHOQ MAP4K1 LPCAT1 IFNG MID2 PABPC3 MKKS PSMG1 INTS6 KDELR1 MAP4 NDRG1 MKI67 SNUPN MYO1G LIG4 MGAT2 KCNAB1 PNKD NUMB MTR MTURN NDST1 LGALS3 LMO4 HTRA2 METTL6 MFAP3 NDUFAF5 NFIC KLC1 LRRC59 LYL1 PRCC ITPR2 SKA1 OGT MPZL2 ISG15 MAGOH LSM14A MFSD2A MYC PPP3CC NKIRAS1 KALRN ST7 MICB IL4R PTPN4 PAQR8 MEF2D IFIH1 MAPK9 MED20 ITGB2 LONP1 HSPA1A OGFR MLLT6 NT5C3A MRE11 OGDH NXF1 HNRNPA0 LIG3 MMP11 MAP1LC3A LAMP1 MTUS1 VIPR1 MGST1 MADD KCNMB4 PIP4K2B NSMCE4A MXI1 PBLD VPS8 RAB34 IDH2 RAB11FIP4 PNO1 NCKAP1 MZB1 HOMER1 RAPH1 LYRM2 MAPK12 MCM6 KIF16B MAP4K2 MLLT10 NAPSA MLXIP PFDN5 NSA2 LGALS1 NDUFA7 NIPA1 N4BP2L2 MTHFD2 NUDT17 EOMES KLF6 PTGS2 ECSIT PREX1 PNMA3 LY6E PELI2 LAIR2 LARP4B MELTF MECP2 NRF1 PPM1D MGST2 MRPL15 KLHL20 MAT2A MANEA MID1IP1 MBTPS2 SDHC MT1E LRRC37A2 ZFP82 MYCBP ZNF30 NAT10 NR1D2 NGDN LYST KIF21B IRF4 PIM1 MDM4 MLH1 MAP3K8 TREM1 PGM2 NR1I2 MRPS23 MGP MED11 NEXN PHLDB2 PDIA5 KDELR2 DERL1 MACF1 IL4I1 NCOA2 MPPE1 ITPR1 PAK4 TTC21B KDM4C IKZF2 PARP12 PGP HMG20A MYO10 NUDCD2 MRPL17
Column: BLOODA_ADV-2025-015894-mmc3.xlsx-Gene_Sets-Unnamed_84

Genes (702): MME IPO5 XPO4 LAX1 LRG1 HPF1 PHGDH LY86 DOHH LAIR1 PERP HOMER2 PFKFB3 MCRIP2 PIGQ TBC1D5 NSFL1C INTS5 KLRC1 MMD ICA1 NUP210 TRIM21 LRRC42 MAF1 NACC2 ITGB2 P2RY13 PIP4K2C LTV1 MAST4 KPNA1 LUC7L ZNF81 ITGB1 MCM3 MSMO1 PEX16 LAMP3 NCOA5 MOB1B SLC15A2 PINLYP PIGV KRR1 METRNL LYN HOMER1 PTPDC1 LPP JPT1 MYH9 NOCT LDLR RHOF KLRD1 IRF4 NASP MFHAS1 NAP1L1 LGALS9B NFYA RHOC KIAA0040 LTBP4 IRF2BP1 MON1B NAA60 PRPF38A MCTS1 MPPE1 MLX NPM3 PODXL LRRC28 NUDT5 MPP7 MOB3C KHSRP RAB1B NCF1 MPND NPC2 HK1 NEK1 NAT1 LRRC59 LNPEP MLLT3 MINPP1 RAB25 PIGC ITGB7 PGK1 PIWIL4 NSF PRR12 MGAT4A MAGEF1 KDM7A NFKBIE MRPS28 OSBPL7 LCMT1 MYO15B MVD PRPF31 PAFAH1B3 ITPR1 NOP16 MAP3K2 NDRG1 PDE7B IL6R MAML1 NFKBIB LDLRAD4 NFIC MT2A MIGA1 KPNA3 LST1 MCM9 IFT43 MELK NELFE NOB1 ZNF250 PARP12 MANF HACE1 NDRG3 MMP9 MDM2 LIMK2 PSMD14 NAALADL1 ORC5 PTCH2 MGAT5 PBXIP1 NMT2 NBAS NDUFAF2 PSMD5 NCOA6 TNF PADI4 PIM1 LPAR2 PAK1 MMP24 SETX NBEAL1 SNTB1 SYNGR1 MTOR ITGAL NFIL3 MORF4L1 SLC35F2 LPCAT1 MRPL3 PAIP2B NIPSNAP2 TRIM17 MRPL43 NRF1 PCSK5 MAP3K14 LAP3 RRS1 PDPK1 MACROD1 RUNX3 PAXBP1 KLHL15 MX2 NOP2 JAKMIP2 OS9 MZB1 KAT2B PFAS PMEL MRFAP1 ITGA4 NPC1 MRPL30 PTMA MCM5 KDM2B NAAA HK2 SMPDL3A NSMAF SLC67A2 LGALSL OXCT1 MAP4K4 MNT LSM2 MGP LYRM9 LGMN TMEM53 SUN1 MBLAC2 RNF8 SLC16A5 POLG2 E2F1 MAP2K6 MAFG RBM17 IFFO2 MIEF2 TJP2 KLHDC10 ZNF557 PRRG4 NCLN NUP62 MAD2L1 LRRFIP1 MTHFR FAM50A RABAC1 MED13 ITPR2 NAA20 SELL LRRC8D IRF8 MORC2 KLRG1 MED14 MGAT2 METRN NPHP3 MTF2 RHOU ME3 KAT2A TCAP NAA16 STS L3MBTL3 PIWIL2 MAN1C1 NIPBL MED24 NFYC MT1F MEGF9 MX1 IL10RA MRPL54 MPP1 MLLT1 NDUFS6 HMGB2 MED30 PARN ITPK1 SLC2A4RG LDAH MCM2 LLGL1 MEMO1 PDE6D PPP1CB TSC22D2 KRABD3 RAB33B METTL25 IQGAP2 RNF187 IFFO1 MTX1 MAP4K3 OSBP MBNL2 MTFR1L KDM1B MRPL39 MAIP1 MAP2K7 OIP5 DHX58 HSPE1 NBR1 PLAT PLA2G15 SOX30 METTL5 MECP2 NQO1 UBE2L6 INPP1 PUF60 MRPS27 MBD3 MED19 MCMBP NF2 MAPK14 OMG MRPL58 METTL9 MED21 PCF11 RAD51C IMMP1L HIP1R MKRN2 MYBBP1A LTA4H FLYWCH2 LCK POLR2H LGALS3BP MRPL49 PLCD1 NDUFAF4 MTERF2 ISYNA1 HNRNPF LMAN2 LTBR MTMR12 MESD MAGOHB MIPEP MFSD2A MIA3 RHEBL1 LRP11 NDE1 PLEKHA1 LSM3 MKKS MGA MEST MRPL33 MED11 MYO1G KIT MED7 IVD MIEN1 RFX5 MEF2A LAMP2 KCTD12 KIAA0232 LGR4 MRPL20 MTHFD2 MCOLN3 PRR5 POU6F1 MTMR6 MRPS16 MAN1A1 NHEJ1 MDH2 NCKIPSD PHF1 LACC1 MAK16 MECR MICALL1 GPKOW PCTP NLRP1 MFSD6 OGT NUDT17 DIDO1 MYO1F MSC IL18RAP EPM2AIP1 EXOC2 GZMK LY75 KIF23 IRS2 MCM6 MRPL13 MAP7 MAF PHC1 LTA TRABD2A NABP1 JUND MFSD1 LRPPRC OSM NECTIN2 NRDE2 MRTO4 MRPL14 USP11 KNTC1 LRCH3 MINDY2 NR1H3 VWA5A MMEL1 MSL2 MARVELD2 KLRB1 MYO1E IDH1 XYLT1 LGALS9 MAP3K7 LIMD2 PDE4D SLC71A2 MBTD1 LIG1 NIPAL1 SYNE3 LBHD1 MYLIP SERPINH1 MYO3B MTFR1 KCNAB2 NONO LRRC58 MRI1 MAPK1IP1L LRP10 MRPS34 NECAP1 MKI67 NR3C1 TOP2B RASSF2 EDC3 KLHDC1 MED20 P3H4 MEF2D PABPC1 MEF2C NID2 MAST3 KIF22 NUMB RAB2A KLF7 SMAD1 RIPK1 MYH11 MAN2B2 MICALL2 KLHDC2 LSM14A LENG1 MAP3K21 KIF3A LUC7L3 MRPL12 MKLN1 MAPK9 PDK2 MAN2A2 METTL23 MOSPD3 GPAT4 MANSC1 TUBD1 NFATC1 QSER1 TNFRSF9 METAP1 PDE4B LPCAT2 MAU2 LIPA LAGE3 MMACHC LARP4 MAPK3 IL6ST NDUFB3 PLA2G12A SLC27A1 MRPS7 MAGED2 NUDT22 PAICS NUBP2 NTPCR MSH2 MYBL1 IRF5 MICAL2 POLK OGN LSM6 MMAB NAGK NFE2L3 NR4A2 KIF2A MAZ MYADM MIF4GD NFKBIZ PRUNE1 GZMB MND1 MAN2B1 SNX17 TNFSF4 KIAA1143 NDUFC1 MBTPS2 MED12 LHFPL2 MBNL3 IRF2BP2 MAP3K1 PECAM1 MAP3K5 KLRC2 MORC3 LYPLA2 MCEE MRPL35 MROH1 MCTP1 MALT1 PLCG2 PICK1 PRIMPOL SH2D4A RGS9 JMY LETMD1 PRKAB1 NOTCH4 LPIN2 PHF6 IRF7 PTPRN2 NPR2 PIP4P1 KIFC2 MEX3B MPEG1 NFKBID MYO9A PARD6G NKIRAS2 LYSMD2 SNRPD2 LRRCC1 LEO1 WDR81 MXD3 MRPS14 RALGDS INPPL1 LITAF RPL30 MFGE8 MAPRE2 MDFIC MICAL1 IMMT MARCKS MGST2 IL18R1 MADCAM1 IRAK3 MYNN MRPS15 MXI1 ITFG1 LAPTM4B ZNF669 NKG7 IFIT3 NMRK1 MRPL41 LIPT1 MTUS1 KIF20A TUBB4A NRBF2 MXRA8 LCP2 MAPK13 RAB30 NOP10 PCMTD2 PGLS IDH2 PMM1 MCL1 PKIG PCLAF ITPR3 LARP1 HPGDS LATS2 MTERF1 PDE1B MOB3A PSMD13 MCF2L MAP3K12 MAPK12 PC TMEM116 PJA1 MAP3K10 ITM2A KIF9 LAMTOR4 KEAP1 POLR2I MED9 MED25 PAPOLA LYZ LIG4 GATA3 MRPL42 PASK USP28 NUP54 MAP3K8 KLRK1 PIF1 MYCBP2 PLEKHB1 PCID2 MAGI3 MOV10 IL2RB NDRG2 SH3BP2 PRMT1 NOL7 MSH6 NDUFAF5 MGAT1 NUBPL RIDA KLF6 MRPL52 RPS6KA5 NOSIP MKNK2 LZIC LAG3 NFE2L2 KLF9 PARP2 PGBD1 HSP90B1 NDUFB5 WIPI2 LSM4 PCSK7 LIPE LLGL2 PARP9 MARCKSL1 PES1 NENF SKI UGCG MGST1 SCML4 MSL1 PDE6B NLK LRIG1 MRPL10 MAEA MAP4K1 NIPA2 PNKD SNX3 KPNA2 MXRA7 PPP6C SUMO4 NFATC3 MTHFD2L TMEM208 N4BP2
Column: BLOODA_ADV-2025-015894-mmc3.xlsx-Gene_Sets-Unnamed_85

Genes (719): NEDD4L NLRP1 MLX PDF PRMT5 TCEAL9 RANBP6 MCEE MTFP1 NOTCH1 KRTCAP2 KLHL24 MAPRE1 PLCG1 PTER KCTD12 NFKBIB ORC1 SP140 LAPTM5 MAP3K13 IFI27 MRPL39 N4BP3 MBD4 IMPACT MANEA NUS1 POLD4 LAP3 NAV1 IL12RB2 LRBA LIG1 NAA35 WDR36 LSM2 LAMTOR3 MYCBP2 PSMD9 NUMB PLXNB1 NEIL1 MATN1 ZFYVE27 NMD3 MGP LARP1 GZMK SUSD4 N4BP2 MED22 MED21 INO80E MAPK7 KIF23 TNF MAP1LC3A OSBPL5 LITAF LGALS1 MYO1F MYBL2 FBXL14 SNX5 PDCD5 MGAT4A NEK3 NAPB MAPK9 HBP1 PHF20L1 NUP43 MAGED2 NOP56 PAOX IFIH1 LIMA1 METTL5 LPCAT2 NAB1 PTPRO MLLT3 MED16 LSS JUN NACC2 JMJD6 MRPL36 PARK7 PFN2 MYC NUP133 KIFC2 MLF1 NR1H2 MRPS33 MGRN1 KDM7A MED15 PCNX2 RAPH1 NDFIP1 LRP10 NEFH RNF213 MTPN MELK ITPRIP NPM1 MAP1A MSRB1 LUZP1 TRIM62 NEB MAP4K4 NSUN4 SLA2 RHCE MMACHC FAAP100 MRPS11 PIP4P1 MTMR6 PEPD NDUFV3 MRPL51 NFKBIL1 MBOAT7 PDK1 NSMCE2 OAS3 RPL4 POLR1D S100A10 KCND1 MSN NDUFAF6 MANBA PES1 MORC3 NCOA1 ZAP70 NSMAF METRN MED31 MPI MAN1A1 MZF1 KCNN4 LYRM1 NDUFV2 PLP2 NCAPG PEX11B IFI30 LAMP3 PIGS MAT2A NCKAP1 MAP3K5 NSMCE4A RNF138 KLHL22 LTBP3 NCOA3 PHGDH MYADM OCRL SERTAD2 MECR HSD17B11 NCEH1 MMGT1 MED24 PSME4 NAP1L4 MAP4K2 LY9 LTBR RNF167 NAGA MBNL3 MAML3 OARD1 IPO7 INPP4B MED8 MYH9 MRPL12 LGALS9B MYO9B ORMDL1 LMO4 TRIM69 KPNA3 MED10 MPEG1 SSB NCS1 PAM HK2 KCNQ5 GRK2 MICAL3 MINPP1 MCMBP IL10RB NDRG1 NR4A2 MYBL1 POLR1B KIF22 MAST3 TBC1D4 MBD1 PGM2L1 MBP MTUS1 MAP3K3 MSRA MOGS NFKBIZ METTL13 MOV10 KIFC1 PTRH2 NONO SMG5 NOLC1 NEU4 PDE4DIP MCM5 MRPL18 MAPKBP1 RHOC PITPNM1 KIAA1191 PHF6 MGAT4B PASK LONRF1 IER3 KIF20B MYLIP MTCH2 NPLOC4 LPXN SAXO6 JAKMIP2 SMAD1 MCTP2 OXR1 NME3 LAG3 KIFAP3 MGAT5 NQO1 KEAP1 SLC10A1 PDE8A MAP3K1 NUFIP2 NXPE3 MORC2 MRPL13 NAB2 ZNF292 MIEF2 LY96 MDN1 MARCKSL1 MAK16 PDIA5 SPATA7 NBAS NUCB2 MAPK14 PBXIP1 MTURN PECR N4BP1 NUDCD2 RALB POMGNT1 MBLAC1 KLRC1 KLRG1 OTUD7B RPL5 HVCN1 RBM25 FOS NSUN2 MAN1C1 LAS1L MED11 LATS2 PCID2 LSG1 KPNA2 MRE11 NPTX1 OST4 NDUFA2 MXRA7 TSHZ1 PCBP1 PNRC1 MPHOSPH6 METTL26 MAML1 OSBPL8 ITPA KPNA1 NFRKB RLN1 OSMR PGM2 ITGAL PEX7 UTRN PREPL MEA1 MSL2 KIF4A PLAT KCTD18 LRRC58 MICU1 LZIC PHYHD1 PSMD11 NKD1 DLG4 MTERF3 RHD PLEK POLR3C LYPLA1 LPP SETD5 MRPS30 IRGQ LZTS3 NEFM MIB1 VAV1 IMPA2 LBHD1 TSPAN18 LFNG MLST8 NKIRAS2 PLCB2 MLLT11 IDH3G NDRG2 RAB37 MTRR MAFF MGAT1 SERPINE2 ODF2L NLE1 MOSMO PA2G4 LEPROT LRIG2 MRM1 NCAPD3 NOP16 MDP1 JPT1 HMGA1 ISYNA1 MIS18BP1 MTMR7 MPHOSPH9 NDUFA11 MTMR14 MXD1 METTL3 RNF144A PTPMT1 MFSD1 NINJ1 MAP4K3 SLC61A1 ZFP2 MRPS21 MICALL2 MATK PLA2G4C MXD4 NUCB1 MCOLN1 PTTG1 NAP1L5 PAK2 TREX2 SCML4 SLC2A6 KLHL7 ZNRF2 PCED1B PTMA MAP2K7 NUCKS1 HSDL2 NAGPA KCTD10 RBM8A LMAN2L MRPL10 MKNK2 PDCD6 JMJD4 USP7 MTFMT MVK MCUR1 NT5E MRPS17 TMEM160 MINDY3 TMCO4 MPP1 RAB30 PRPF38A LMNB1 MRPL55 LCP1 MFAP1 SLC38A7 KLF7 MTMR2 MAL KTN1 LRWD1 RAB3D MFNG MAPRE2 LRRC8D PPP6R2 LY86 ZNF813 MTHFD2 TCF7L2 NFIL3 MSMO1 KANK1 MARCKS NME4 MCL1 NKTR NR3C2 TNFAIP3 PELI1 HPDL PCIF1 RCN1 MTM1 NR3C1 MRPS10 ICAM2 NAA30 NR2C1 LRRC47 NLRC4 METAP1D NSD3 MUTYH MGAT2 NDRG3 PSMA4 LAX1 NAA16 MED12 LRRK1 OAS1 GATAD2A MLEC PDXK MYH10 RHOU NBEAL2 KIF15 PIP5K1C P2RY10 MDFIC KBTBD8 MOB1A MIDN ZNF687 KLHL6 PHLPP1 PAM16 PCCA NOC3L PIK3IP1 PPFIBP2 PWP1 P2RX7 LHPP MIPEP NEURL4 MTMR4 MCAT RBKS NFE2 LIPT1 MAGED1 VCAN MCOLN2 MCM2 LRP6 MRTO4 NUDT17 NME2 MAP2K4 ISCA2 LTB MAN2A1 ODC1 TSGA10 MAF MGLL DLD MRPL17 PCBP2 MYO5A SESN1 KIF11 MACROD1 TOP3A MAD1L1 ITM2C MID1IP1 MTHFS POLR2K MED18 RAD21 IFI16 MTHFD1L LY6E NUP210 LDHA URI1 MAP7 LGALSL MAIP1 MANSC1 NR4A1 LRRC40 ISG20 LYAR KLF12 IMMT MALT1 MSANTD4 MOB1B MBOAT1 LAPTM4B KANSL3 ZNF10 MAGOHB PAFAH1B2 KDM5A LCK EEF1E1 MRI1 LTBP4 MXRA8 PLSCR1 KCTD6 PFDN1 MRPS6 MRPL48 SENP2 LSP1 NFKB1 PFKL KLRD1 NT5DC1 SPATC1L PDE7B MYORG PLA2G12A MX2 MRPL24 PARP6 KIF1B SLC35E4 ITCH LYST KMT2D ZNFX1 OSBPL3 MLLT1 NELFE TMEM116 DUSP14 SNCA MREG NOL10 S100P MT1F MX1 PHF1 IRF8 NSMF MYB LIG3 MOB2 MST1 POLR3D MLKL NOD1 MOAP1 PFKFB3 RPL10 NRROS MRPS24 IFT140 SYTL2 PHF7 IL18R1 RCAN1 PHC3 OXT NME1 MPPE1 MED13 KNL1 LMF1 MRFAP1L1 LST1 HOPX IFT74 KLRB1 ISOC1 NOB1 MLF2 NCAPD2 SPATA6 KIF5C IGFBP4 GPBAR1 KLHDC1 TXNDC15 LIMK1 MRPS2 RAD50 MFHAS1 NASP IL3RA MRRF MAML2 MGA LCMT1 ITGA4 PLEKHA5 MRPL46 MCM9 OSER1 SPRYD7 NPC2 MIA3 MRPS15 MKRN1 MECP2 GRAMD2B MFGE8 MEN1 MRPL42 TMEM120B LPAR6 PFKP PDE1B TPST1 PLEC LIMD1 MCC PLXNA4 MCRIP1 MARVELD2 HMGB2 PIM2 KLHL15 MGST2 PHOSPHO2 KRTCAP3 ORAI1 MTR METTL1 LRRK2 MRPL27 MDH2 MEST MEPCE PHF14 LRRC23 NUDT9 NAT9 MCFD2 MAX PIK3CG MTAP LRRC32 MXI1 ITGB7 MLLT10 ERCC8 LAIR1 PEA15 KBTBD11 PITRM1 PKN2
Column: BLOODA_ADV-2025-015894-mmc3.xlsx-Gene_Sets-Unnamed_86

Paper: PMC12305223 (part 13 of 27)
